Gene lists read by software from the paper's tables and supplementary files (Rummagene). Names were converted to human gene symbols, whatever the organism studied; row order is not kept.

Genes (5): TJP2, GAPDH, TJP3, CLDN7, MUC2
Column: Supplementary_file_1.docx-0-Gene

Paper: PMC12174050
